Paper: PMC12006008
Source: Rummagene, which extracts columns of genes from supplementary tables. Genes are given as human symbols even where the study used another organism, and not in the table's order.

Column: fonc-15-1526044.nxml-Table_2-Partner_gene
Genes (22): TCF4, TGFBR2, ETV6, CDK6, RUNX1, TRB, MACROH2A1, SMC4, THADA, BCL11A, TRA2B, ARID1B, JARID2, NRIP1, FNDC3B, EIF4A2, DMTF1, MYC, ARID5B, FAM135B, HSPA8, CD164

Column: DataSheet1.docx-0-GO_0006355
Genes (13): DMTF1, ETV6, GATA2, TCF4, ARID5B, HSPA8, ARID1B, HAS3, BCL11A, MYC, JARID2, CD38, RUNX1

Column: DataSheet1.docx-0-GO_0045892
Genes (10): ARID5B, MYC, CD38, ETV6, BCL11A, MACROH2A1, HSPA8, RUNX1, JARID2, NRIP1

Column: DataSheet1.docx-1-AF4_26711339
Genes (18): CDK6, JARID2, EIF4A2, BCL11A, ARID5B, MYC, ETV6, RUNX1, TRA2B, ARID1B, SMC4, HSPA8, MSRA, DMTF1, FBXL18, CD164, PROM1, TGFBR2

Column: DataSheet1.docx-2-ARID1A
Genes (37): RUNX1, NF1, SF3B1, CALR, RAD21, PTPN11, DDX41, ASXL1, BCOR, FLT3, JAK2, JAK3, KRAS, MPL, CBL, CUX1, SRSF2, EZH2, TP53, PHF6, WT1, STAG2, IKZF1, ETV6, CCND2, ZRSR2, DNMT3A, CEBPA, IDH1, BRCA2, SETBP1, NRAS, TET2, U2AF1, KIT, GATA2, IDH2
